Paper: PMC9269948
Source: Rummagene, which extracts columns of genes from supplementary tables. Genes are given as human symbols even where the study used another organism, and not in the table's order.

Column: pcbi.1010203.s003.xlsx-Table_G-Unnamed_4; pcbi.1010203.s003.xlsx-Table_G-Unnamed_5
Caption: to only 248 “structurally” reversible reactions after model reduction and compression (Table A in **S1 Table**)  A: Summary of reduction and compression of E.coli iJO1366 model. First a singleton reduction was realized where blocked reactions and singleton metabolites were removed, and found new irreversibilities were added; then the model was compressed by lumping linear pathways (in S1 Table). B: Summary of reduction and compression of Recon 2.2 model. First a singleton reduction was realized where blocked reactions and singleton metabolites were removed, and found new irreversibilities were added; then the model was compressed by lumping linear pathways (in S1 Table). C: Topologically independent modules of iJO1366. The 294 structural reversible reactions were grouped in 103 modules (in S1 Table). D: Correlation in gene expression between structurally reversible reactions of distance 2 of the iJO1366 model (in S1 Table) E: Effect of removing antiporter reactions. Flux variability analysis shows that range fluxes do not differ between full [vminF,vmaxF] and reduced [vminR,vmaxR] model (in S1 Table). F: Topologically independent modules of Recon 2.2. The remaining 1,168 structural reversible reactions, after removal of antiporter reactions, were grouped in 321 modules (in S1 Table). G: correlation in gene expression between structurally reversible reactions of distance 2 of the Recon 2.2 model (in S1 Table) H: Directionality constraints used for E.coli iJO1366 model (in S1 Table) I: Directionality constraints used for Recon 2.2 model (in S1 Table) J: Currency metabolites that were removed from reactions (in S1 Table). Table K: Reversible reactions with and without currency metabolites of E.coli iJO1366 model (in S1 Table). Table L: Reversible reactions with and without currency metabolites of Recon 2.2 model (in S1 Table) Table M: Cliques distribution for different correlation thresholds in the largest metabolic modules of the iJO1866 model (in S1 Table).(XLSX)  Click here for additional data file
Genes (326): DPYD, SLCO3A1, CPT1C, TXNRD2, PTGDS, SLC6A1, TPI1, SLC16A1, FH, DGKG, SLC23A2, SLC6A2, ALAS2, DGKH, ACSL3, PANK2, SLC13A2, PTGR3, SLC25A2, PFKM, SLC12A5, ALDH5A1, HSD17B10, ACAT1, AK3, MTHFD2, HADH, PANK1, ADHFE1, HPGDS, PLD2, AQP8, SLCO1B3, SUCLA2, GOT1, NME6, ALDH3B2, SCD5, SLCO1A2, SLC13A5, AMY1C, ALDH1A3, DGKE, SLC33A1, PANK4, SLC16A8, CPT2, TPH2, CMAS, SLC22A1, SLC25A10, CMPK1, SLC29A4, TALDO1, CPT1A, GAMT, SLCO2A1, PRODH2, SLC7A6, UPP2, ALDH3B1, GSR, GLUD2, SLC12A4, CDIPT, GPD1, SLC27A4, AK5, SLC6A11, TK2, CPA1, AQP5, CTH, SDHC, NME7, SLC27A1, IDH3G, FASN, PGK1, SLC27A3, HSD17B4, AQP4, GGT7, PGM1, PTDSS1, ALDH3A1, HSD17B1, APRT, SCD, SLC25A26, SLC2A4, SLC27A2, MPI, GATM, ACAT2, SLC2A1, H6PD, BPGM, PFKP, SLC38A3, AKR1A1, PANK3, ADH1A, MTHFR, AGXT2, GUK1, DGKD, HSD11B2, UCK1, BCAT2, SLC5A1, SLC16A7, ALDH9A1, MMUT, AK7, SLC6A3, CRAT, SLC25A6, IDH2, SLC36A4, SLC29A2, AMY2B, SLC5A8, ENPP3, DGKA, GPI, GOT2, UGT1A8, LDHB, SLC5A7, SLC13A4, SLC6A13, SLC22A10, ALDH2, AMY1B, SLC6A5, DHFR, CYP27A1, SI, LYZL1, SLC22A7, GPT2, ACADL, DCK, CPA5, SLC25A15, GALT, GAPDHS, DGKB, NME2, SLC16A10, SLC6A9, ACSBG2, SLC6A8, ALDH1B1, SLC2A13, SLC6A7, BDH1, AK1, GLA, AMY2A, GLUD1, SLC23A1, UPP1, ACAA2, GGT5, AASS, PNP, SLC12A7, DHCR24, SLC2A2, ACO1, SLCO1B1, AQP1, SLC5A10, ADH7, BCAT1, SLC12A6, UCKL1, SLC43A2, SUCLG2, GGT1, GPT, GGTLC1, PGAM1, NME4, MCEE, SLC25A1, ALDH4A1, ENO2, HSD17B8, RDH16, TKTL2, LDHC, DGKQ, SLC38A4, SLC36A2, OAT, SLC6A6, ACAA1, MTHFD2L, ALDOA, ENO1, LDHD, ACSL6, LPO, LDHAL6B, SLC28A3, RENBP, SLC13A3, SLC2A3, DCXR, RPE, CPA6, ACO2, CPA2, LDHA, ALDOB, PGM2, SLC5A11, ENPP1, GGTLC2, PFKL, TPH1, IDH3B, NME3, PPCDC, ALDOC, UCK2, ALDH3A2, PGK2, FABP1, SDHD, MTHFD1, SLC16A3, PAH, ADH6, PYCR2, ALAS1, MDH1, MDH1B, NMNAT3, SLC2A10, GGT6, IREB2, MDH2, DGKZ, UEVLD, TKT, ECHS1, SLC27A5, RDH5, CMPK2, SLC5A3, SDHA, RRM2, UGP2, SLC5A12, IDH3A, SDHB, SLC19A1, CPT1B, PKM, BAAT, RRM1, AKR1B1, SLC2A8, HADHA, GLB1, SUCLG1, ACSL5, SLC25A11, OLAH, DTYMK, AKR1C4, ADH5, AUH, ACSL4, HADHB, SLCO4A1, SLC43A1, ALDH7A1, CFTR, PYCR1, ATIC, SLC22A2, GAPDH, SLC22A5, TKTL1, ABAT, SLC5A2, ADH1B, SLCO2B1, SLC37A4, NMNAT2, GGTLC3, AADAT, NME1, AQP2, SLC38A5, SLC36A1, SLC6A12, GALE, CHAT, ADH4, TAT, SLC29A1, SLC25A20, RPIA, HSD11B1, ADH1C, AK4, G6PD, EHHADH, LDHAL6A, ACSL1, SLC22A3, SLC5A9, MIP, AK2, ENO3, TXNRD1, RRM2B, SHMT1, AMY1A, DGKI

Column: pcbi.1010203.s003.xlsx-Table_G-Unnamed_10; pcbi.1010203.s003.xlsx-Table_G-Unnamed_11
Genes (353): SLC22A1, GAPDH, PKM, GAMT, SLC22A2, MTHFD2L, SLC23A1, GGTLC3, ENTPD3, SLC5A8, CPA1, SLC33A1, DGKE, PTDSS1, AK1, AK2, SLC13A2, AK4, ALDOC, LDHAL6A, CMPK1, SLC38A4, ABAT, ACSL6, DGKG, SDHD, AK3, LDHAL6B, NME1, AMY1A, BCAT2, AQP8, ACAA2, LDHD, MPI, GOT1, ENTPD8, SLC2A11, SLC17A1, PGM2, ACSBG2, SLCO1A2, HADH, DCK, SHMT1, UCKL1, UGP2, SLC2A7, FH, PYCR2, ALDOB, DGKZ, SLC23A2, OAT, UPP1, MTHFD1, SLC16A7, DGKH, ALDH1B1, TPI1, AQP2, SLC27A2, ADH1A, ALDH3A1, RPE, GAPDHS, SLC34A3, SLC6A5, FASN, CRAT, LDHB, DGKI, SUCLG1, MTHFR, SLC25A15, ALDH4A1, SLC6A13, SLC22A3, PRODH2, ALDH5A1, SCD5, SLC12A6, ALDH1A3, ALDH3B2, SDHB, CTH, GPT, SLC6A11, IDH2, PGM1, AQP9, ALDOA, GSTA1, PLD2, RRM2B, SLC16A8, TKTL1, RDH5, HSD17B7, SLC36A1, SLC13A5, ADH7, PAH, SLC22A6, SI, CPA6, SLC38A3, TKT, SLC13A4, ALAS2, PFKM, SLC9A1, SLC9A3, DGKA, MCCC2, KYAT1, UCK2, SLC36A2, ADH4, MTHFD1L, SLC6A12, CDIPT, SLC12A5, SLC2A5, ACO2, OLAH, SLC16A1, LDHA, SLC27A1, SLC5A10, SLC34A1, ALDH3A2, SLC20A2, CYP27A1, AUH, LDHC, CPT2, GLUD2, TPH1, GUK1, SLC29A4, GLB1, CPT1C, NME2, TK2, EHHADH, SLC27A5, SLC2A4, SLC6A1, GATM, SLC13A3, AK7, AQP1, CMPK2, ENO1, ALDH9A1, CMAS, BPGM, UPP2, PANK2, ACSL3, SLC25A10, SLC5A11, TAT, MMUT, PFKP, HADHB, TKTL2, SLC9A4, RRM2, SLC22A5, SLC12A7, IREB2, IDH3A, PGK2, CERT1, UCK1, ALDH2, PNP, SLC38A5, AQP5, TXNRD2, NME6, ENPP3, ADH5, SLCO2A1, GLUD1, SLC25A11, SLC22A10, SLC5A1, CPT1A, AQP3, SLC25A6, ALDH3B1, TXNRD1, NAPRT, SLC43A2, DTYMK, BCAT1, APRT, SLC2A8, ACAA1, GGT6, SUCLG2, ACOT6, SLC5A3, ACSL1, SLC43A1, PPCDC, UEVLD, RDH16, GALT, BAAT, IDH3B, SLC14A2, HSD17B4, SLC6A6, NMNAT3, SLC37A4, NME7, SLCO1B1, ENPP1, PANK4, MDH1, ENO3, MCEE, SLC35D1, ACO1, PANK1, SLC17A2, GALE, SLCO1B3, SLC14A1, PTDSS2, GOT2, GPI, SLC17A3, SLC19A2, AMY1C, SUCLA2, SLC6A2, GPD1, SLC5A9, ECHS1, SLC25A2, MTHFD2, ITPA, SLCO2B1, TPH2, GGT5, SLCO3A1, AQP10, SLC7A6, SLC36A4, MIP, AKR1B1, H6PD, SLC25A1, GSR, ACOT1, AQP4, SLC6A8, DGKD, LYZL1, CPA2, SLC5A2, SLC2A1, ADH6, GGT7, SLC6A4, CPT1B, ACADL, NME3, SLC25A20, HSD17B10, SLC2A3, FABP1, SLC29A2, G6PD, ADH1B, SLCO1C1, MDH2, GPT2, SLCO4A1, ALAS1, NMNAT2, SLC16A3, SLC12A4, ACSL4, SLC9A5, SLC16A10, SLC2A10, SLC25A16, GGTLC2, SCD, PGK1, ACSL5, PGAM1, SLC29A1, PFKL, ADH1C, AMY1B, AMY2B, RRM1, QPRT, MDH1B, SLC28A3, SLC6A9, MCCC1, CFTR, NME4, TALDO1, SLC34A2, SDHA, AKR1C4, SLC22A7, AASS, PYCR1, SLC9A2, SLC19A1, AK5, SLC25A26, SDHC, PANK3, HADHA, SLC6A3, BDH1, DGKB, AQP7, SLC19A3, SLC5A12, DHFR, ENO2, SLC6A7, SLC2A2, RPIA, GSTM1, GSTP1, ACAT1, CPA5, GLA, AMY2A, SLC5A5, ATIC, ALDH7A1, AKR1A1, GGTLC1, GGT1, DGKQ, IDH3G, SLC20A1, SLC17A4, ENTPD1
